Source: Rummagene, which extracts columns of genes from supplementary tables. Genes are given as human symbols even where the study used another organism, and not in the table's order.

Genes (15): TP53 NRAS KRAS RET PTEN ALK NF1 FBXW7 STK11 MET PIK3CA NF2 BRAF ATM EGFR
Column: 41598_2017_Article_14962.nxml--Gene
Caption: with corresponding targeted agents approved by the NCCN guidelines for NSCLC were identified in **2**  Targetable ctDNA alterations found in 44 of the 119 NSCLC patients by NGS-based assayEGFRFBXW7BRAFNF1TP53NRASPIK3CAALKMETRETATMKRASNF2PTENSTK11

Paper: PMC5668369
